Paper: PMC4928052
Source: Rummagene, which extracts columns of genes from supplementary tables. Genes are given as human symbols even where the study used another organism, and not in the table's order.

Column: srep28932-s2.xls-Table_S5-Unnamed_2
Caption: Supplementary Information
Genes (34): ETNK1 PCYT2 CEPT1 SMPD2 PLPP2 SMPD3 ENPP7 GPAT4 AGPS LPIN3 ETNK2 PCYT1B LPIN1 PLPP1 CHKB SMPD1 PLPP3 PCYT1A GPAM MBOAT2 SELENOI SGMS1 MBOAT1 SGMS2 AGPAT2 LCLAT1 CHKA GPAT2 GNPAT CHPT1 AGPAT3 AGPAT4 AGPAT1 SMPD4

Column: srep28932-s2.xls-Table_S6-Unnamed_2
Caption: Supplementary Information
Genes (9): SCD5 SCD ELOVL5 FADS2 ELOVL6 FADS3 ELOVL2 FADS6 FADS1
